Source: Rummagene, which extracts columns of genes from supplementary tables. Genes are given as human symbols even where the study used another organism, and not in the table's order.

Genes (8): FMO3, CYP1B1, CYP7A1, CYP1A2, NR1H4, FMO1, PPARA, CYP2E1
Column: metabolites-10-00057.nxml--Unnamed_0
Caption: flavin monooxygenase 1 (FMO1), and FMO3 flavin monooxygenase 3, was not affected by diet (**Table 1**)  Relative mRNA expression (mean ± SEM) in liver tissue obtained from pigs fed a diet with red and processed meat or chicken combined with a prudent or western background diet. N = 8 for each dietary treatment group, except western red where n = 7. Mean values are relative to prudent chicken set to 1. p-values indicate the effect of meat source (PM), background diet (PBD), and the interaction between meat source and background diet (PM × BD). For CYP4A24, values not sharing a common superscript letter (a,b) are significantly differentFMO1FMO3FXRCYP1A2CYP1B1CYP2B22CYP2E1CYP3A29CYP4A24CYP7A1PPAR-alpha

Paper: PMC7074160
